Gene lists read by software from the paper's tables and supplementary files (Rummagene). Names were converted to human gene symbols, whatever the organism studied; row order is not kept.

Genes (97): SLC1A1 EGR1 RIMS2 DAGLA SYNGAP1 GABRB1 SHANK1 BGLAP GABRR2 CNIH3 CNIH2 NLGN3 KCNJ8 GRIA3 GRIN3A GRM8 SHISA8 PDZD2 GABRQ MAGI3 GRIN3B CRTC1 GABRA1 GRIA4 SNAP25 DLG2 GABRB2 GRIN2C DLGAP3 GRIK5 NFATC4 CHRNA7 SHISA7 HCN2 GABRA5 DLG3 SHISA6 DLGAP1 MPDZ GRIK4 GRIN2B GABRA3 GRIA1 GABRA4 SH3GL2 KALRN EPHB2 RASGRF2 CAMK2B GRIK3 GABBR1 BSN PRKCG EGR2 GABRB3 GABRD KCNB1 NSG1 SYN1 DLGAP2 CAMK2A IGSF11 DLG1 AVPR1A SHANK2 STX3 APP GRIA2 SYN2 SYP GABRR3 BDNF NRGN MPP2 RIMS1 GABRG2 MAGI2 GABRG3 PAIP2 GRIK1 KCNAB2 SYN3 GABRG1 GABRA2 HOMER1 RIMS3 GRIN1 GABBR2 NLGN1 DLG4 MECP2 FYN GRIN2A SHANK3 KCNQ2 GRIN2D GRIK2
Column: elife-89611-fig4-data1.xlsx-Figure_4d-synaptic_plasticity

Genes (43): CRB1 ITGAM BGN MMP17 TNR LAMC2 DAG1 TIMP4 MMP2 LAMB2 ITGB5 TNC CTNNB1 MMP15 VCAN MYL9 ITGB8 LAMA4 LAMB3 COL4A1 TIMP1 TIMP3 MMP16 COL1A1 MMP9 CSPG5 TIMP2 LAMA5 MMP14 LAMC3 LAMC1 LAMA1 HAPLN1 ITGA1 STAT3 ANPEP NCAN BCAN ADAMTS1 ITGB1 HAPLN2 ITGA6 NID2
Column: elife-89611-fig4-data1.xlsx-Figure_4d-extracellular_matrix

Genes (21): ACVR2B TGFBR2 TGFBR1 ACVR1 SMAD3 BMPR1A SMAD4 SNCG TGFB3 BMPR2 TGFB2 BMPR1B SMAD2 ACVR1C TGFBR3 ACVR1B PXN TGFB1 ALB ACVRL1 ACVR2A
Column: elife-89611-fig4-data1.xlsx-Figure_4d-tgf_beta

Genes (5): VCAM1 PECAM1 TEK ICAM1 CDH5
Column: elife-89611-fig4-data1.xlsx-Figure_4d-BBB_integrity

Genes (15): TJP1 CLDN12 CLDN10 TJP3 TJAP1 CGNL1 JAM3 ESAM CLDN5 OCLN CLDN1 TJP2 CLDN3 F11R MARVELD2
Column: elife-89611-fig4-data1.xlsx-Figure_4d-tight_junctions

Genes (58): MAP2 GJA5 EFNB2 PDAP1 MAPT PDCD10 PANX2 KRIT1 CD2AP SRC HEBP1 CD163 NR2F2 GJC2 GJD2 SHH PARD3 NGF CDC42 EHD2 PANX1 TAGLN CDH2 LEPR SPP1 SERPINE1 NRP1 DLG4 MGLL PACSIN2 LYVE1 L1CAM PDGFB STMN3 AKAP12 VEGFC PLN KLF4 GJA4 PTCH1 CLEC11A CDH1 PANX3 VTN HTRA1 FGF2 GJB6 SEMA3G DAGLB CCM2 AMHR2 VEGFA MYLK SMO CD99 INSR TF HGF
Column: elife-89611-fig4-data1.xlsx-Figure_4d-BBB_structure

Genes (17): TXN TP53 MTOR PPARGC1A TXNRD1 MAPK14 GPX3 ADCY1 NCF2 CDKN1A OGG1 NCF1 NFE2L2 CDKN2A RGS5 SOD2 SOD1
Column: elife-89611-fig4-data1.xlsx-Figure_4d-cellular_stress

Genes (45): IL1A TNFRSF1B IL34 IL12A TNFSF12 IL16 CCL17 TNFRSF1A IL18 CCL5 TLR4 PTGS2 CCL19 KITLG IL6R HMGB1 EBI3 GRN MIF CCL24 CXCL16 IL33 PTX3 TNFSF13 CX3CL1 FKBP4 CDC42EP4 LRRK2 CXCL12 CCL27 IL15 TREM2 IL11 CSF1 TBK1 IL6ST IL1RN IL23A PTGES CXCL10 TNFSF10 NFKB1 PPIA CHI3L1 PTPRC
Column: elife-89611-fig4-data1.xlsx-Figure_4d-inflammatorty

Paper: PMC11257677
